Paper: PMC10876398
Gene lists read by software from the paper's tables and supplementary files (Rummagene). Names were converted to human gene symbols, whatever the organism studied; row order is not kept.

Column: dgad605.nxml-Table_3-Unnamed_0
Genes (14): CSF1, HGF, TNFSF12, TNFRSF11B, IL18, IL6, CD40, SLAMF1, KITLG, CCL7, CCL3, CCL20, CCL19, CDCP1
